Paper: PMC11402264
Gene lists read by software from the paper's tables and supplementary files (Rummagene). Names were converted to human gene symbols, whatever the organism studied; row order is not kept.

Column: sj-docx-1-jdr-10.1177_00220345241263320.docx-6-Unnamed_0
Genes (24): TSLP, IL13, IFNG, CSF1, LTA, VEGFA, IL17A, IL15, TNF, IL17C, IL6, MMP12, EGF, IL17F, TGFA, IL18, IL7, IL10, HGF, IL4, IL2, FLT3LG, IL27, OSM
